Paper: PMC7101522
Source: Rummagene, which extracts columns of genes from supplementary tables. Genes are given as human symbols even where the study used another organism, and not in the table's order.

Column: BCN-10-401.nxml--Display_Name
Caption: of the 4 central nodes and SNCA gene family was investigated and shown in **Table 2**  Mode of regulation of the introduced central nodesFOSIL6TAC1KNG1SCNPAICS
Genes (6): CXCL8 FOS IL6 KNG1 TAC1 TNF

Column: BCN-10-401.nxml--Gene
Caption: of the 4 central nodes and SNCA gene family was investigated and shown in **Table 2**  Mode of regulation of the introduced central nodesFOSIL6TAC1KNG1SCNPAICS
Genes (6): FOS IL6 KNG1 PAICS SRI TAC1
